Paper: PMC11362597
Source: Rummagene, which extracts columns of genes from supplementary tables. Genes are given as human symbols even where the study used another organism, and not in the table's order.

Column: 41598_2024_71002_MOESM2_ESM.xlsx-A-Gene; 41598_2024_71002_MOESM2_ESM.xlsx-B-Gene; 41598_2024_71002_MOESM2_ESM.xlsx-C-Gene
Genes (948): A2M A2ML1 AARS1 ABCD3 ABHD14B ABHD16A ABI1 ACAA1 ACAA2 ACAP2 ACAT2 ACLY ACO1 ACOT8 ACOX1 ACP1 ACP3 ACSL1 ACTA1 ACTB ACTN1 ACTN2 ACTN4 ACTR1A ACTR2 ACTR3 ADAM8 ADGRG3 ADH1C ADSS2 AHCY AHNAK AKR1A1 AKR1C2 AKT1 ALB ALDH16A1 ALDH1A1 ALDH2 ALDH3A1 ALDH4A1 ALDH7A1 ALDH9A1 ALDOA ALDOB ALDOC ALOX15 ALOX5 ALOX5AP ALOXE3 AMPD3 AMY1B ANKRD22 ANKRD44 ANO10 ANXA1 ANXA2 ANXA4 ANXA5 ANXA7 ANXA8 APAF1 APMAP APOA1 APPL1 ARAF ARAP1 ARCN1 ARF3 ARF4 ARF5 ARFGEF1 ARG1 ARHGAP1 ARHGAP25 ARHGAP4 ARHGAP45 ARHGAP9 ARHGDIA ARHGDIB ARHGEF1 ARHGEF6 ARL1 ARL8A ARPC1B ARPC2 ARPC3 ARPC4 ARPC5L ASL ASPRV1 ATG3 ATG7 ATL3 ATP1A1 ATP2A2 ATP2A3 ATP5F1A ATP5F1B ATP5F1C ATP5MF ATP5PO ATP6V0D1 ATP6V1A ATP6V1B2 ATP6V1C1 ATP6V1E1 ATP6V1H AZGP1 AZU1 BCL2L15 BDH1 BHMT BHMT2 BID BLMH BLVRA BLVRB BOLA2 BPI BTK BTN1A1 BZW1 C3 C5AR1 C8A CA2 CA3 CAD CALM1 CALML3 CALML5 CALR CAMK2G CAND1 CANX CAP1 CAPG CAPN1 CAPNS1 CAPZA1 CAPZA2 CAPZB CARD16 CARD6 CARHSP1 CASP14 CASP8 CAT CBR1 CBX3 CCDC88B CCS CCT2 CCT3 CCT4 CCT5 CCT6A CCT8 CD177 CDA CDC42 CDIPT CDK5 CDSN CERT1 CFH CFL1 CHP1 CKAP4 CKM CKMT1A CLIC1 CLIC3 CLN6 CLPX CLTC CMIP CMPK1 CNDP2 CNIH4 CNN2 COL1A1 COL1A2 COPA COPB1 COPB2 COPG1 COPZ1 CORO1A CORO1C CORO2A CORO7 COTL1 CP CPA4 CPNE1 CPNE3 CPPED1 CPS1 CPT1A CRABP2 CRKL CRLF3 CRNN CSAD CSE1L CSN1S1 CSN2 CSN3 CSNK2A1 CSTA CSTB CTNNBL1 CTPS1 CTSB CTSD CTSG CTSH CYB5A CYBB CYBC1 CYC1 CYCS CYFIP1 CYRIA CYRIB DARS1 DARS2 DBNL DCD DDB1 DDX1 DDX17 DDX19B DDX3X DDX5 DDX6 DEF6 DEFA1 DENND3 DGKA DHRS1 DHRS7 DHX9 DIAPH1 DIRAS2 DNAH17 DNAJA2 DNAJB11 DNAJC13 DNM2 DNPEP DOCK11 DOCK2 DOP1B DPP9 DSC1 DSC3 DSG1 DSP DSTN DUSP23 DYNLL1 DYNLRB1 DYSF EBP ECM1 EEF1A1 EEF1D EEF1G EEF2 EFHD2 EHD1 EHD4 EIF2AK2 EIF2S1 EIF4A1 EIF5 EIF5A ELANE ELMO1 ELOC EML3 ENO1 ENO3 ERAP1 ERBIN ERP29 ESD ESYT2 EVPL EZR F13A1 FABP5 FADD FAF2 FARSA FARSB FASN FCN1 FERMT3 FES FGB FGD3 FGG FGR FHIP2A FLG FLG2 FLII FLNA FLNB FMNL1 FPR1 FPR2 FSCN1 FYB1 G6PD GALK1 GANAB GAPDH GAPDHS GART GBE1 GCA GCLM GDI2 GGCT GGH GLA GLIPR2 GLRX GLRX3 GLUD1 GLUL GMFB GMFG GMPPB GNAI2 GNAI3 GNB2 GPAT3 GPI GPX1 GPX4 GRB2 GSDMA GSDMD GSN GSR GSTA5 GSTM2 GSTM3 GSTO1 GSTP1 GYS1 GYS2 H1-10 H1-4 H2AC11 H2BC11 H2BC12 H3C1 H4C1 HAAO HACD2 HADHA HADHB HAGH HAL HARS1 HBA2 HBB HCK HDAC1 HDGF HDHD2 HERC4 HHLA1 HK2 HK3 HLA-C HLA-E HMGCS2 HNRNPA1 HNRNPA2B1 HNRNPA3 HNRNPAB HNRNPD HNRNPH1 HNRNPH2 HNRNPK HNRNPR HNRNPU HP1BP3 HPGD HPRT1 HRNR HSD17B11 HSD17B12 HSP90AA1 HSP90AB1 HSP90B1 HSPA1A HSPA5 HSPA8 HSPA9 HSPB1 HSPD1 HSPE1 HVCN1 HYOU1 IDE IDH2 IFI35 IFIT2 IL16 IL1RN ILK IMPA2 IMPDH1 IMPDH2 INPP5D IQGAP1 IST1 ITGA2B ITGAM ITGB2 ITM2B ITPA ITPK1 ITPRIP IVL JCHAIN JUP KCTD12 KIR2DL3 KLK10 KLK7 KPLCE KPNA3 KPNA4 KPNA5 KPNB1 KPRP KRT1 KRT10 KRT13 KRT14 KRT15 KRT16 KRT17 KRT18 KRT19 KRT2 KRT23 KRT27 KRT3 KRT34 KRT36 KRT4 KRT5 KRT6A KRT6B KRT71 KRT72 KRT77 KRT78 KRT79 KRT8 KRT80 KRT84 KRT9 LAMP1 LAMP2 LANCL1 LAP3 LARS1 LASP1 LBR LCN1 LCN2 LCP1 LCP2 LDHA LDHB LGALS3 LGALS7 LIMS1 LMAN1 LMF2 LMNA LORICRIN LPCAT2 LRPPRC LRRK2 LRSAM1 LSP1 LTA4H LTF LY96 LYPLA1 LYZ MACROH2A1 MAP1S MAP2K2 MAP2K3 MAPK14 MAPKAPK3 MAT1A MBOAT2 MBOAT7 MCU MDH1 MDH2 MEFV METTL25B MGST1 MICAL1 MMP25 MMP8 MMP9 MNDA MOGS MPO MPP1 MS4A3 MSRA MT-ATP6 MT-CO2 MTCH2 MTHFD1 MTMR14 MUC5B MVP MYD88 MYH1 MYH4 MYH6 MYH7 MYH9 MYL1 MYL11 MYL12B MYL2 MYL6 MYO1F MYO1G MYO9B NACA NAGK NAMPT NANS NBEAL2 NCCRP1 NCF1 NCF2 NCF4 NDRG3 NDUFA10 NEDD8 NEK7 NHLRC2 NIT2 NLRC4 NME2 NMI NPEPPS NPM1 NRBP1 NSF NSUN2 NUBP1 NUCLEOLIN NUMA1 OASL OGDH ORM1 OSBPL11 OSTF1 OTUB1 OXSR1 P4HB PA2G4 PACS1 PADI2 PADI3 PADI4 PAFAH1B1 PAK1 PAPSS1 PARK7 PARP1 PCBD1 PCBP1 PCBP2 PCMT1 PDCD6 PDCD6IP PDIA3 PDIA6 PDK3 PDLIM5 PDS5A PDS5B PDXK PEBP1 PFKL PFN1 PGD PGK1 PGLYRP1 PGLYRP2 PGM2 PHKG2 PIGR PIK3R1 PIP PITHD1 PKM PKP1 PLCG2 PLEC PLEK PLEKHO2 PLS3 PLXNC1 PNP POF1B PPIA PPIB PPL PPM1F PPP1CA PPP2CA PPP2R1A PPP2R2A PPP3CA PPP6C PPP6R1 PRB1 PRB4 PRCP PRDX1 PRDX2 PRDX3 PRDX4 PRDX5 PRDX6 PRG2 PRKAR1A PRKAR2A PRKCB PRKCD PRKDC PRPS2 PRPSAP1 PRTN3 PSMA2 PSMA4 PSMA5 PSMA6 PSMB3 PSMB6 PSMC3 PSMC6 PSMD2 PSMD5 PSMD9 PSME1 PSTPIP1 PTBP1 PTDSS1 PTK2B PTPN1 PTPN11 PTPN12 PTPN6 PTPN7 PTPRC PTPRE PTPRJ PTX3 PYGB PYGL PYGM QDPR QPRT RAB10 RAB14 RAB18 RAB1B RAB24 RAB27A RAB28 RAB2A RAB33B RAB5C RAB7A RAB8B RAC2 RACK1 RAN RAP1A RAP1GDS1 RAP2A RASAL3 RASGRP4 RASSF2 RBP1 RCC2 RCSD1 RGS14 RGS18 RHCG RHOA RHOF RHOG RHOT1 RHOU RIC8A RIT1 RNASE3 RNASE7 RNASEL RNH1 ROCK1 RPA1 RPIA RPL22 RPL37A RPL9 RPLP2 RPN1 RPS10 RPS14 RPS15A RPS16 RPS24 RPS27A RPS3 RPS4X RPS6KA1 RPS6KA3 RPS7 RPS8 RPSA2 RUVBL1 RUVBL2 S100A11 S100A14 S100A4 S100A6 S100A7 S100A8 S100A9 S100P SACM1L SARDH SBSN SCP2 SDCBP SDF2L1 SEC11A SEC13 SEC22B SEC23A SEC61A1 SEC61B SEC63 SELENBP1 SEPTIN5 SEPTIN9 SERPINA1 SERPINB1 SERPINB10 SERPINB12 SERPINB13 SERPINB2 SERPINB3 SERPINB4 SERPINB5 SERPINB6 SERPINB8 SERPINC1 SERPIND1 SFN SFXN1 SH3BP1 SH3PXD2A SHMT1 SIPA1 SIRPA SKIC2 SKIC3 SLC16A3 SLC25A11 SLC25A24 SLC25A3 SLC25A5 SLC2A1 SLC2A3 SLC2A5 SLC35B1 SLC4A1 SLK SMC3 SMS SNX13 SNX27 SNX6 SORD SORL1 SPTB SPTLC1 SQOR SRM SRP54 SRP72 SSBP1 SSR1 STAT1 STAT3 STAT5B STING1 STK17B STK26 STK38 STK4 STOM STX3 STXBP2 STXBP3 SULT1A1 SULT1B1 SULT2B1 SURF4 SYK SYPL1 SYTL1 TAF6 TALDO1 TAOK3 TAP1 TAP2 TBC1D13 TBC1D5 TCP1 TES TF TGM1 TGM3 TGM5 THBS1 THEMIS2 TKFC TKT TLN1 TMEM33 TNFAIP2 TNPO1 TOLLIP TOR1AIP1 TPI1 TPM3 TPP1 TRADD TRAF1 TRAPPC12 TREX2 TRIM21 TRIM25 TSFM TSN TSPO TSTD1 TTLL12 TTR TUBA1A TUBA1C TUBA4A TUBB TUBB1 TUBB2A TUBB3 TUBB4A TUBB4B TUFM TWF1 TWF2 TXN TXNIP TXNL1 TYMP UBA1 UBA7 UBE2D1 UBE2N UBLCP1 UBR4 UFC1 UGDH UGGT1 UGP2 UNC13D UNC45A UPP1 UQCRC1 UQCRC2 USO1 USP4 USP5 USP7 VASP VAV1 VCL VCP VDAC1 VDAC2 VIM VPS16 VPS26A VPS26B VPS29 VPS35 VPS4A VPS4B WDFY1 WDR1 WDR26 XPNPEP1 XPO1 XPOT XRCC5 XRCC6 XRN1 YOD1 YWHAB YWHAE YWHAG YWHAH YWHAQ YWHAZ ZFYVE16 ZG16B ZNF451 ZYX

Column: 41598_2024_71002_MOESM2_ESM.xlsx-D-MS_data_analysis; 41598_2024_71002_MOESM2_ESM.xlsx-D-Unnamed_25
Genes (331): A2ML1 ABHD14B ACLY ACOX1 ACSL1 ACTA1 ACTB ACTN1 ACTN4 ACTR3 ADSS2 AHCY AHNAK ALB ALDH9A1 ALOX15 ALOX5 ALOX5AP AMPD3 ANKRD22 ANXA1 ANXA2 ANXA5 APAF1 APMAP APPL1 ARAP1 ARF3 ARF4 ARG1 ARHGAP1 ARHGAP25 ARHGAP4 ARHGEF1 ARPC1B ARPC2 ARPC3 ARPC4 ATP2A3 ATP5F1A ATP5F1B ATP5F1C ATP6V1A ATP6V1B2 AZGP1 BLMH BPI CALM1 CALML3 CALR CAND1 CANX CAPG CAPN1 CAPZA1 CAPZA2 CAPZB CASP14 CAT CBR1 CBX3 CCT5 CCT6A CDC42 CFL1 CLTC COPA COPB1 COPG1 CORO1A CORO7 CPNE3 CRLF3 CSTB CTSD CTSG CYRIB DARS1 DCD DDX17 DEFA1 DENND3 DHRS7 DHX9 DNAJB11 DNAJC13 DNM2 DSC1 DSG1 DSP DYSF ECM1 EEF1A1 EEF1G EEF2 EFHD2 EHD1 EIF4A1 EIF5A ENO1 EZR FABP5 FARSB FASN FCN1 FERMT3 FES FGR FLG FLG2 FLII FLNA FLNB FMNL1 G6PD GALK1 GANAB GAPDH GBE1 GCA GGCT GGH GMFG GNAI2 GNB2 GRB2 GSDMA GSN GSR GSTM2 GSTM3 GSTP1 GYS1 H2AC11 H2BC12 H3C1 H4C1 HADHB HAL HBA2 HBB HCK HDHD2 HK3 HNRNPA2B1 HNRNPU HRNR HSD17B11 HSD17B12 HSP90AA1 HSP90AB1 HSP90B1 HSPA1A HSPA5 HSPA8 HSPB1 HSPD1 IDE IDH2 IL16 ILK IMPA2 IMPDH1 IMPDH2 IQGAP1 ITGAM ITGB2 ITPK1 IVL JUP KPRP KRT1 KRT10 KRT13 KRT14 KRT16 KRT17 KRT2 KRT23 KRT27 KRT4 KRT5 KRT6A KRT6B KRT71 KRT77 KRT78 KRT80 KRT9 LAMP2 LANCL1 LBR LCN2 LCP1 LDHA LDHB LGALS7 LMNA LPCAT2 LRRK2 LTA4H LTF LYZ MAP1S MAP2K3 MCU MMP8 MMP9 MNDA MPO MT-CO2 MTHFD1 MYH9 MYL6 MYO1F NAGK NAMPT NCCRP1 NCF1 NCF2 NCF4 NLRC4 NME2 NPEPPS NRBP1 NSF OTUB1 P4HB PADI2 PADI4 PAFAH1B1 PAPSS1 PCMT1 PDIA3 PFKL PFN1 PGD PGK1 PGLYRP1 PKM PKP1 PLCG2 POF1B PPM1F PPP1CA PPP2CA PPP2R1A PRDX1 PRDX2 PRDX5 PRDX6 PRKCD PRPS2 PRTN3 PSMA4 PTPN6 PTPN7 PTPRC PYGL RAB27A RAB8B RAC2 RACK1 RAN RAP1A RGS14 RHOA RHOG RNASE3 RNASE7 RPN1 RPS6KA3 RUVBL2 S100A7 S100A8 S100A9 S100P SEC11A SERPINB1 SERPINB10 SERPINB12 SERPINB3 SFN SIPA1 SLC25A24 SLC25A3 SLC25A5 SQOR STK26 STK4 STOM STXBP2 SURF4 SYK SYTL1 TCP1 TES TGM1 TGM3 TKT TLN1 TPI1 TRIM21 TRIM25 TTLL12 TUBA1C TUBA4A TUBB TUBB1 TUBB4B TUFM TXN UBA7 UGP2 UNC13D UNC45A UQCRC2 VAV1 VIM VPS26A VPS35 VPS4B WDR1 XPO1 XRCC5 XRCC6 YWHAE YWHAH YWHAZ ZG16B ZYX

Column: 41598_2024_71002_MOESM2_ESM.xlsx-E-Protein_ID; 41598_2024_71002_MOESM3_ESM.xlsx-A-Unnamed_0
Genes (90): ACSL1 ACTA1 ALOX5 ALOX5AP APPL1 ARAP1 ARF4 ARHGAP25 ARPC3 ATP2A3 ATP5F1A ATP5F1B CAND1 CANX CAPG CAPZA2 CBX3 CRLF3 CTSG DDX17 DEFA1 DHRS7 DNAJB11 DNM2 EEF2 EFHD2 EHD1 EIF4A1 EIF5A FERMT3 FGR FMNL1 GCA GMFG GSN HCK HNRNPU HSD17B11 HSD17B12 HSP90AA1 HSP90AB1 HSP90B1 HSPD1 IL16 LAMP2 LBR LPCAT2 MAP2K3 MMP9 MTHFD1 NAMPT NCF2 NCF4 NLRC4 NSF P4HB PADI2 PGLYRP1 PLCG2 PPM1F PPP2R1A PRDX6 PRKCD PTPN6 RAB27A RAC2 RHOG S100P SLC25A24 SLC25A3 SLC25A5 SQOR STK4 STOM SYK TCP1 TLN1 TRIM21 TUBA1C TUBB TUBB1 TUBB4B TUFM UNC13D VPS4B XRCC5 XRCC6 YWHAE YWHAH YWHAZ

Column: 41598_2024_71002_MOESM4_ESM.xlsx-B-Unnamed_1
Genes (23): ALOX5AP APPL1 ARAP1 ARPC3 CAPG CRLF3 DNM2 EFHD2 FERMT3 FMNL1 GCA GMFG GSN LBR MAP2K3 NCF2 NCF4 P4HB PRDX6 STOM TUBB TUBB1 TUBB4B
